Paper: PMC12002210
Source: Rummagene, which extracts columns of genes from supplementary tables. Genes are given as human symbols even where the study used another organism, and not in the table's order.

Column: pnas.2424051122.sd01.xlsx-galaxy_264-MIR1302-11
Genes (881): PRSS23, GJB6, SH2D4A, NUBP1, B3GNT3, PTDSS2, SYNDIG1, KCTD18, NIBAN2, LRRC24, SAMD1, SLC9D1, TMEM52, GIT1, ERAP1, KIF2C, MAN1A2, ZNF888, SLC27A5, PLEKHF1, TNK2, HERC2, ARHGAP27, CT47A11, VSX1, MAN1C1, DHRS11, SACK1C, LASP1NB, CCSER1, TYSND1, MEGF6, CT47A9, ECSIT, DFFB, PLCG1, INSR, PTPRT, LPAR1, MTMR12, SLC27A2, GATA5, CDH4, KCTD15, GRSF1, GPX7, FOXO6, SYT15, PATL1, SLC35C1, CNIH1, SMIM10L1, RIPOR2, PLEKHG5, NPLOC4, CENPVL2, ADCY1, PANK1, PEDS1, PBX4, RNF175, USP22, ANKRD20A1, GRHL1, PTPRU, PIEZO2, KMT5B, TP53I11, AKT1, BLVRA, NCOA5, CERS4, STKLD1, KRTAP2-1, FNBP4, SEMA7A, TMEM245, GLRB, CLCN4, OPRL1, WWC2, ELOA2, WNK2, CCNY, ACSBG2, ADCY5, GLDN, C1GALT1C1, GFOD1, PPP1R36, DRD5, OR8K5, RCN1, CCND3, S100A12, FADD, NOTCH2, SMN1, S100PBP, PLXNB1, SPRN, IQSEC3, MRPL11, ADORA2B, SOWAHD, ADAMTS19, RGMB, DOCK3, ULK2, NOC4L, CLPX, SMARCB1, TFPI, HLF, CDT1, CEBPD, DLX4, BEX2, ACTL10, VEGFA, TSPAN11, EDEM1, CNTFR, TSC22D1, P4HA2, TRAPPC5, NBEA, SBF2, ARHGAP39, CPAMD8, RWDD4, PPP2R2D, SBSPON, CHD5, TMC4, STON1-GTF2A1L, ZPBP2, LMX1B, BOC, WNT9A, SASH1, PTMS, PCDHB15, ZBTB16, PPM1A, ZNF362, DLG5, FUCA1, OCM2, RIN3, SLC35G1, APPL2, DOC2B, PDIA3, MPST, ANKRD6, TESC, CYFIP2, MRGPRX3, ZFAND4, PKP2, EXOC2, NR6A1, KCTD14, SPTAN1, POU3F1, MGAT5B, SLC2A14, CTHRC1, CPEB1, MGRN1, KIF21A, PRTG, NSG1, NLRP2, MTUS1, DYNC1H1, PLEKHF2, TAP2, PCDHGA5, CEBPB, RRAS2, CSNK1G2, CDCA4, EXOC6, RTP3, N4BP2L1, ANKMY1, TANGO2, CT47A5, PHLDA3, ABR, VAMP2, AKAP7, PARD6B, GRPR, BNIP3, TAF10, ME1, CT47A8, ZNF860, SPEG, CNTN4, PRKCI, TMEM171, IFT22, RNF126, PCDHB8, SLC43A2, SLC35G5, MCRIP2, SREBF1, SLC6A8, RRP1B, PDIA6, ZFX, ARL6IP4, MADD, DERL1, CENPVL1, EPS8L1, RTN1, TARM1, PPP1R10, PROB1, AFG3L2, CEACAM3, SGK3, DNAJC6, ZDHHC2, DNAI2, ARPP19, PPP1R9B, COX4I1, YPEL2, SCRN1, NKAP, FRAT1, SLC7A2, MPPE1, PITPNC1, ANKRD36C, KRAS, LGR6, PACS1, INA, BRMS1L, PYGO1, RB1CC1, ARFRP1, SLC16A10, CANT1, MEX3B, STAC2, PPP1R8, CTAG2, DNHD1, UBAC1, DOCK9, CAPN11, RSAD1, ERAS, PLK3, HUS1B, FHIP2B, EVA1C, LRBA, DRAM1, POLR3C, DVL1, CHSY1, DYNLL2, ATP9B, RAE1, SOCS6, NR2F6, KIAA1958, FDX1, GPM6B, SAMD4A, UBE2Q1, RP9, FRMD3, ZNF318, P2RY12, ZFAND5, TBC1D12, MAP3K14, SRRT, KRTAP2-2, YWHAG, METRN, LYNX1, TMEM170B, KLC1, RPL11, STYXL1, TBX20, FOXE1, CHST1, SYNJ2, SHB, RASGEF1A, ZNF611, NDRG1, EME2, SRPRB, NSFL1C, DAPK1, PLPP1, LMO1, ARID1A, PGAM5, LRRFIP1, ADAMTS16, RALYL, FOXF2, PPP1CA, GP5, CNIH2, ZFP36, ZNF623, NTRK3, CHST15, RAI14, MOXD1, MZB1, CRIP2, LDLRAD4, SAC3D1, FASN, DNAJC11, RUNX2, SLC6A1, PTCH1, GATAD2A, STAT5B, ZBTB8A, CCDC57, VANGL1, FAM78A, CEP170B, HPS6, SLC4A11, HMOX2, GPR35, NCOA6, RIMS2, ZNF395, TUBB2A, RPS17, ENDOD1, FLT1, TRIO, NAT14, NDUFAF6, EGR2, KCNMB3, ZXDA, WDR53, CT47B1, SART1, UCN, CORO7-PAM16, APOOL, DGKZ, RARB, XPO5, CT47A7, CADM2, GALNT12, FABP5, NLRP7, COX7C, LANCL2, HIVEP2, ANKRD10, RTN4RL1, HK1, RPL36, D2HGDH, TMEM179B, ANXA3, ASAP1, PLXNC1, VDAC1, OPCML, PPP1R9A, ST8SIA5, APC2, BCKDK, HES5, MEGF8, RPRML, TMEM44, COTL1, RIMKLA, CHL1, SSC5D, GPC1, HEY2, TLX3, CLEC4C, NINJ1, SOX12, STX3, MIEF2, MAN2A2, PCMTD2, PRPH, ATP5MGL, FMO1, FOXJ1, PKIG, LTB4R, TLE1, NNT, VWF, FAM53A, LHFPL2, CABLES1, ABCA5, B4GALNT4, RAB6B, SCLY, RASL11B, BRSK2, TMEM178A, RNF24, OSBPL6, MXD4, RBPMS2, HECTD4, FGF4, ACTN3, LYN, KLHL21, DND1, GJA3, CDC42EP1, COASY, BHLHE23, ARSB, XPNPEP1, OLFML2A, DUSP16, TBC1D30, TTLL3, OGFRL1, TMEFF1, FANK1, NOMO1, BZW1, SIMC1, LRMDA, SLC16A6, KLHL42, SLC1A4, LZTS3, C1GALT1, PDE1C, EBF3, HR, MINAR1, WDR5, KMT5A, FECH, OR2H1, NCLN, CDIP1, KDSR, P4HB, PLCL2, CDH22, SPON1, NDUFB7, C2, NPFFR1, TNFRSF10B, C1QTNF12, TXNDC11, FAM180B, ADIPOR1, SNRK, PAWR, UCK2, CD164, MYO1E, WIZ, MRPL49, PRMT5, GRIN3A, WASHC1, NACC2, SLC35G3, SDK2, BACH1, NR3C1, ARHGEF4, SUV39H2, ADPGK, NPY4R, HBM, TLCD3A, KATNBL1, KCTD1, STUB1, CADM1, ANKRD13A, UBXN2A, ARCN1, COLEC12, SLC39A14, ADGRL1, SRRM1, ASPG, MATN2, MCF2L2, PPM1M, PUS3, TRIB1, FZD2, NT5DC3, ASAP2, RASA3, ITPR2, THEM6, WDR17, HES6, OLFM2, TMED8, TCF3, CTAG1B, C1QL4, KLF15, HMGN4, ANKS1B, HES4, FUZ, RUNX1, DENND3, CDR2L, MGAT4A, B4GALT2, IL4, CT47A6, CAMKK1, CDHR2, SPMIP11, IRX5, RNF170, CFAP20DC, SPTBN1, PRR23A, SLX1A, LYPLA1, LY6K, GRIK3, PYCR1, ZXDC, SYDE2, HBZ, IRF9, SRGAP1, RHOB, ZBTB39, TBX21, COL27A1, ZBTB7C, TLCD4, LTBP2, SLC25A33, FOXA2, PLIN2, PCDHB13, CT47A3, HGSNAT, AKAP14, IGFBP4, POLR2H, TP53INP2, GAB2, FBXW10, THPO, RGS17, DCPH1, MLST8, SAMHD1, NIPAL2, HENMT1, PHF3, TPBGL, NXPH4, GRK2, SLC16A3, FNDC3B, KCNB1, CSF2RA, PLOD2, RNF157, MTA2, ATOH8, CT47A2, LDLRAP1, HS3ST3A1, UBE2QL1, TMEM250, PTBP1, THBD, TRIM7, CTXN1, NFKBIZ, SULT1B1, PPP1R16B, CIZ1, POTEH, SCO2, ZNF540, NPTX1, PARP12, GSPT1, ALKAL1, GGTA1, FARP1, TTC9B, NUDT14, ZNF233, RNF216, CORO1C, MMP17, GSG1L, CLEC2L, SHCBP1L, PTPRS, RNF180, RAF1, GABBR2, ZMAT3, TOP1, CREG1, KLRG2, NUAK2, ARV1, TTPA, SLC13A3, DOCK5, ZNF566, CAAP1, NRIP3, AMZ1, KIF13A, RMI2, SLTM, HOXD9, MMP23B, PRELID3B, ZNF517, WNK1, CHAT, GCNT7, DSC3, AMER3, OSR2, UCHL1, KRTAP2-3, ORAI1, ZNF532, CREBBP, PROKR1, TSPAN4, SH3RF3, NINL, ATP5F1A, GRPEL2, RASSF2, ICA1, MYOM3, ECI1, C17orf107, PALM2AKAP2, KLHL26, WEE1, GLP1R, CBFA2T2, ZDHHC18, TMCC3, ZNF341, GCKR, CD19, ELOB, SQSTM1, OSBP, CTSD, BMAL2, CCNK, SANBR, SLC24A3, CTPS1, LARGE2, COL4A2, KIF17, VENTX, SYCE1, ERN1, ERG, CTAG1A, NBPF1, RBM4B, COL4A3, HMGA1, BAALC, FHIP2A, GPAT4, MCAT, EN2, MAFB, SOCS1, ELP5, EBF4, ZNF316, HIPK3, BMP7, GATM, IL13, GLIPR2, ABCC3, RTL8A, LY6E, TTC6, FNBP1, RECQL5, PPP1R7, ST3GAL5, BOLA2B, IRF2BP1, HNRNPAB, ARHGEF6, PDE4A, CHD7, KCNK3, ITGB3, SLC2A11, CRPPA, FRA10AC1, TOMM40, PIN4, KMT2B, BOLL, SORBS3, DEGS1, VASN, RPH3AL, VGLL3, PCDHB16, CPSF1, SLC39A13, SLC2A8, XYLT1, B4GALNT2, BMP2, SLC2A13, GPR83, NPTXR, BCAS4, PUS7, RNF135, TRAM1, PRKAA1, MTHFD1L, EPC2, C1orf159, ACVRL1, PIWIL3, RDH13, FAM170A, CDC20B, CACNA1F, PHLDA2, DLL1, DUSP15, NTSR1, RUNX1T1, BRD3OS, ENO3, PRR23B, HS3ST2, GPR68, NR2C2, PLEKHD1, CPSF4, SLCO4A1, DENND2B, ADGRA1, FZD8, SELENOO, DNAAF2, PPP1R3F, PXMP2, ANGEL2, SLC25A37, FOXK2, PIK3CA, INPP5E, MRPL4, SYT3, IQCF2, INPP5A, HYAL1, KHDRBS3, ANXA4, KRTAP2-4, ZNF74, SGPP1, CORO7, JAM3, C15orf61, ZDHHC22, SLC45A3, ZC3H12C, DEAF1, CGNL1, MSX1, PPP1R3G, GPRIN3, MTURN, FZD1, NELFB, VWC2, PGD, IFITM1, PPP2R5A, GZF1, HTR4, ACSL1, FRMD8, KLHL30, ZBTB7A, TAF5, MAPRE1, LEPROTL1, PIM3, ENOPH1, GPX4, BSG, PLLP, CTNNBIP1, ARK2C, OSBPL5, ABHD18, RBM38, USP43, GBX2, PHF20L1, CD47, CT47A4, SNTA1, GTF2I, TAF4B, TSLIG3C, PLEC, VTI1B, NOMO2, CALM1, COX6A1, GKAP1, DOCK1, DUSP18, OR5AC2, CALM3, EXOC3, AMMECR1L, AGTPBP1, UBE2L3, SERPINA3, GSK3B, ABHD3, HDAC6, NUDT18, KANK4, UBE2G1, NDUFAF1
